Gene lists read by software from the paper's tables and supplementary files (Rummagene). Names were converted to human gene symbols, whatever the organism studied; row order is not kept.

Genes (48): APP BACH2 BCL2 BCL2L11 BNIP3 BRAF CASP8 CD40 CDKN2A CFLAR CYLD DIABLO DNMT1 FADD FAS FASLG FLT3 GATA3 HAT1 HDAC9 HSP90AA1 HSPA4 ID1 IDH1 IDH2 ITPK1 KLF9 LEF1 MAP3K7 MAPK8 MLKL MYC RIGI RIPK1 RIPK3 SIRT1 SIRT2 SLC39A7 SPATA2 SQSTM1 TARDBP TNFRSF1A TNFRSF1B TNFSF10 TRIM11 TSC1 USP22 ZBP1
Column: Table4.DOCX-0-gene
Caption: Click here for additional data file

Genes (13): FADD FAS FASLG HDAC9 HSP90AA1 IDH2 KLF9 MLKL RIPK1 RIPK3 TLR3 TNF TSC1
Column: Table2.DOCX-0-
Caption: Click here for additional data file

Genes (13): BCL2L11 BNIP3 CASP8 CD40 IPMK ITPK1 LEF1 MAPK8 MYC SIRT3 TNFRSF1A TRIM11 ZBP1
Column: Table2.DOCX-0-67
Caption: Click here for additional data file

Genes (13): CYLD DIABLO EGFR MAP3K7 OTULIN PANX1 RIGI SQSTM1 STAT3 TNFRSF1B TNFSF10 TRAF2 USP22
Column: Table2.DOCX-0-necroptosis-related
Caption: Click here for additional data file

Genes (13): AXL BCL2 BRAF CDKN2A CFLAR DNMT1 FLT3 HAT1 HSPA4 ID1 SIRT1 SIRT2 STUB1
Column: Table2.DOCX-0-genes
Caption: Click here for additional data file

Genes (15): ALK APP ATRX BACH2 GATA3 IDH1 MPG MYCN PLK1 RNF31 SLC39A7 SPATA2 TARDBP TERT TNFRSF21
Column: Table2.DOCX-0-1
Caption: Click here for additional data file

Paper: PMC10117955
